Paper: PMC5309579
Source: Rummagene, which extracts columns of genes from supplementary tables. Genes are given as human symbols even where the study used another organism, and not in the table's order.

Column: PHY2-5-e13133-s007.xlsx-Increased_in_BPA_and_EE_Females-Gene_Symbol
Caption: Data S1: Genes Increased or Decreased in Both BPA‐ and EE‐Exposed Groups  Click here for additional data file
Genes (31): ACD ACLY ASAH1 BAP1 CELF2 CLCN7 ERCC3 FMNL2 GLCE GXYLT1 KIF13A LMNTD1 LRRC9 MBNL2 MME MTFMT MTPAP OXNAD1 PHACTR2 PITX2 PTPRH RNF14 SEC24A SHC2 SNAPC2 SPATC1 TBL2 TOPORS WDR43 ZFTRAF1 ZNF391

Column: PHY2-5-e13133-s007.xlsx-Decreased_in_BPA_and_EE_Females-Gene_symbol
Caption: Data S1: Genes Increased or Decreased in Both BPA‐ and EE‐Exposed Groups  Click here for additional data file
Genes (14): ARNT2 CSTF2 DET1 GIMAP2 INTS1 KCND3 KRT28 MGAT5B PARP11 PIGT REV3L SLC35A4 TMCC3 USP20

Column: PHY2-5-e13133-s007.xlsx-Increased_in_BPA_and_EE_Males-Gene_Symbol
Caption: Data S1: Genes Increased or Decreased in Both BPA‐ and EE‐Exposed Groups  Click here for additional data file
Genes (72): ADRA1A ARHGAP33 ATP6V1A B4GALT1 CHCHD3 CIAO2A CLCN7 CNIH4 CNOT6 COL16A1 CSPG4 CYB561D1 D2HGDH DDX11 DNAH5 EFHC2 EPN3 ERGIC2 EYA3 FBH1 FBXO24 FOXK1 GCFC2 GLB1L HIP1R HIPK3 HSFX2 ICA1 INO80 INPP5K KAT5 KRTAP10-7 LEO1 LRP11 LRPAP1 LTBP2 LUC7L MFAP4 MLLT10 MTSS1 NACAD NFIX OTUD7B PBX4 PCNX4 PDAP1 PDILT PEX5L PHC3 PIGW PTPN12 RNGTT RPS6KA2 RTEL1 SEMA3C SLC25A20 SLC25A40 SLC39A4 SLC5A11 SNX1 SNX12 SRPK3 STK36 SYNPO TLE1 TOPBP1 TSC22D1 TSHR UNC119 UQCRC1 USP54 ZNF618

Column: PHY2-5-e13133-s007.xlsx-Decreased_in_BPA_and_EE_Males-Gene_Symbol
Caption: Data S1: Genes Increased or Decreased in Both BPA‐ and EE‐Exposed Groups  Click here for additional data file
Genes (6): GTPBP6 MED25 MEIS1 PDK3 PPFIA3 TJP2

Column: PHY2-5-e13133-s004.docx-0-Supplementary_Table_4_Top_20_annotated_genes_up_regulated_in_BPA_males_compared_to_BPA_females_Shaded_row_is_also_listed_in_Controls_Supplementary_Table_2_1
Caption: are down‐ and upregulated, respectively, in control males versus control females. Tables S3 and **S4**  Table S4. Top 20 annotated genes upregulated in BPA males compared to BPA females. Shaded row is listed in controls (Table S2)  Click here for additional data file
Genes (19): BAD BCS1L DHX36 EPRS1 FDFT1 GABPA INPP4A IP6K2 KCND3 KDM5C KDM5D MAST3 PRKD3 RAP1GAP SEMA4D TBKBP1 TNS1 VRK3 WNK1

Column: PHY2-5-e13133.nxml--Gene_symbol
Caption: are down‐ and upregulated, respectively, in BPA males versus control males. Tables 8 and **9**  Top 20 annotated genes upregulated in EE‐exposed males compared to control malesTNPO2RPS6KA21EPB41L1LRP11KRTAP10‐7FBXO18HIP1RGLB1LLRPAP1GPR108RRAS2SCAMP4SYNPOERGIC2DNAJC8ARHGDIATSC22D1TLK2GRB10
Genes (17): ARHGDIA DNAJC8 EPB41L1 ERGIC2 FBH1 GLB1L GPR108 GRB10 HIP1R LRP11 LRPAP1 RRAS2 SCAMP4 SYNPO TLK2 TNPO2 TSC22D1

Column: PHY2-5-e13133-s009.xlsx-BPA_vs_Control-SYMBOL
Caption: Data S3: Differentially Expressed Genes Based on Treatment  Click here for additional data file
Genes (17): ARMC3 CIDEA CLCN7 DIAPH2 DNAJC16 HIP1R LMBRD1 MAEA MED22 MLLT10 NIPA2 PIAS3 PITX2 SLC26A8 STARD13 USP20 ZNF628

Column: PHY2-5-e13133-s009.xlsx-EE_vs_Control-SYMBOL
Caption: Data S3: Differentially Expressed Genes Based on Treatment  Click here for additional data file
Genes (15): ANO10 CLCN7 DNAH5 ERCC3 FAIM2 GXYLT1 LIMK1 LRRC9 PDILT PICALM PLPP4 RRP8 SCAMP4 TARDBP ZNF618

Column: PHY2-5-e13133-s009.xlsx-BPA_vs_EE-SYMBOL
Caption: Data S3: Differentially Expressed Genes Based on Treatment  Click here for additional data file
Genes (27): ACAP3 ALG1 BPTF CEPT1 CLEC16A CXXC5 DDR1 DHX36 DNAJC16 EML2 EXT2 FHIP1B GPRASP2 LIMK1 LMBRD1 MAN1A1 MARCHF10 MMUT NR3C1 PFN4 PKD1 SANBR SNN TFIP11 TMEM108 TMEM65 TNPO2

Column: PHY2-5-e13133-s002.docx-0-Supplementary_Table_2_Top_20_annotated_genes_up_regulated_in_control_males_compared_to_control_females_Shaded_row_is_also_included_in_the_BPA_group_Table_4_1
Caption: Tables S1 and **S2**  Table S2. Top 20 annotated genes upregulated in control males compared to control females. Shaded row is included in the BPA group (Table 4)  Click here for additional data file
Genes (19): AFDN AKTIP ASF1A BIVM CAPNS1 CDV3 CELF2 ELMOD2 GAA GLCE KCNIP4 KIF13A MAP2K7 MME OCLN SRP19 TBKBP1 WARS1 ZNF391

Column: PHY2-5-e13133-s006.docx-0-Supplementary_Table_6_Top_20_annotated_genes_up_regulated_in_EE_males_compared_to_EE_females_1
Caption: are down‐ and upregulated, respectively, in BPA males versus BPA females. Tables S5 and **S6**  Table S6. Top 20 annotated genes upregulated in EE males compared to EE females  Click here for additional data file
Genes (20): AARS1 CEPT1 CNIH4 DDR1 EPB41L1 FDFT1 HIP1R JMJD1C LRP11 MED28 NCKAP5L NNAT OSBP OXR1 PDE4DIP SLC1A3 SLC25A39 SYNPR TECR TMEM65

Column: PHY2-5-e13133-s008.xlsx-AIN_B_M_v_AIN_B_F-gene_symbol
Caption: Data S2: Differentially Expressed Genes Based on Treatment and Sex  Click here for additional data file
Genes (261): ABCB6 ABHD14A ACD ADCY6 ADD3 ADGRG4 AFDN AFF3 AKR1E2 AKTIP AMDHD2 ANK2 ANKEF1 ANKRD34B APBB1 APEH APH1B ARHGAP4 ARMCX6 ARPC1A ASF1A ATP13A4 ATXN2 ATXN3 AVEN BAP1 BIVM BMAL1 BRPF3 BRSK2 BUB1 CAPN7 CAPNS1 CCDC106 CCDC134 CCDC88B CD5L CDK11A CDK5R1 CDT1 CDV3 CELF2 CELF4 CENPT CEP41 CFAP300 CFAP57 CHID1 CHUK CIAO2A CLASP1 COG5 COL16A1 CPEB2 CPED1 CRELD1 CROCC CSNK1G2 CSPP1 CUX2 CYB561D1 CYBC1 DAP3 DDHD1 DDX46 DGKQ DHX57 DIXDC1 DLG3 DNAH2 DNAH5 DNAJC8 DOCK6 EEF1G EFCAB3 EIF3G EIF6 ELAVL4 ELMOD2 EMID1 ENO4 EOGT EPB41L3 EPRS1 EPSTI1 ERCC3 EVI2A FAM110B FARP1 FBH1 FBN3 FBXL15 FLOT1 FMN2 FNDC3B FOXRED1 FREM1 FZD3 GAA GEMIN6 GLB1L GLCE GON4L GPR139 GRB10 GRIA4 GTSF1 GXYLT1 H2AZ1 HGH1 HIPK3 HSD11B1L HSF1 ICA1 IFT54 ING1 INPP5K INTS1 KAT2B KCNC2 KCNE1 KCNH2 KCNIP4 KDM5C KDM5D KDM6A KIF13A KIF13B KIF21A KLF1 KLHL8 KMT2C KRTAP10-7 LARGE1 LDAF1 LDB1 LEO1 LIG1 LIMK1 LRPAP1 LRRC23 LTBP2 LUC7L LUC7L2 LZTS2 MAP2K7 MAPRE1 MCTP1 MED23 MEIG1 MGAT5B MIB2 MICU3 MKNK1 MLLT10 MME MNDA MPND MRPS11 MRPS2 MT-CO1 MT-ND4 MYADM MYCBP MYCBPAP MYO1F NACAD NAGPA NAT1 NCOA2 NEU3 NFASC NFIX NSMAF OCLN PBX4 PCM1 PDILT PECR PHACTR1 PHACTR2 PIGT PIGW PIK3R5 PIWIL2 PLA2G4B PRDX6 PRRC2C PRRG3 PSMG3 PTPN12 RAB31 RALYL RASL11A RBM33 RNF103 RPL10A RPRD2 RPS24 RPS6KA2 RSPH10B2 RTEL1 SACK1F SEMA6D SIPA1L3 SIRT2 SLC12A4 SLC15A3 SLC16A6 SLC25A18 SLC25A20 SLC25A39 SLC25A40 SLC30A2 SLC38A6 SLC5A11 SLX9 SMG5 SNRNP35 SNX12 SPATS2L SPRY1 SRP19 SRPK3 STXBP2 SUN1 SYNPO TARDBP TBKBP1 TJAP1 TMCC3 TMEM184B TMEM38A TNS1 TOPBP1 TSC22D1 TTF2 TUBGCP4 UGGT1 UNC119 URM1 USP20 USP3 USP54 UTY VLDLR WARS1 WDR24 WIPF3 WIPI1 XBP1 ZFAND4 ZFTRAF1 ZNF250 ZNF391 ZNF45 ZNF578 ZNF700 ZNF703 ZNF775 ZSWIM8

Column: PHY2-5-e13133-s008.xlsx-BPA_B_F_v_AIN_B_F-gene_symbol
Caption: Data S2: Differentially Expressed Genes Based on Treatment and Sex  Click here for additional data file
Genes (219): ABCA1 ABCB6 ABCC12 ACAD10 ACD ACLY ADCY6 ADPGK AFDN ALDH7A1 ANK2 APH1B APOL6 ARF1 ARMC3 ARNT2 ASAH1 ASF1A BAP1 BCAT2 BCS1L BMAL1 C2orf78 CARD6 CCDC88B CD5L CDK10 CELF2 CEP15 CFAP300 CFL2 CIDEA CLCN7 CLEC16A COX11 CSPP1 CSTF2 DAGLB DDX31 DET1 DHX36 DIAPH2 DLG3 DNAJC16 DSC2 DYNC2I1 EHD1 EMC3 EOMES EPB41L5 EPSTI1 ERCC3 FAM110B FAM181A FAM222B FARSB FBH1 FLCN FLT3LG FMNL2 FNDC3B FNTB FOXK1 GBGT1 GGT1 GIMAP2 GLCE GOLGB1 GPRASP2 GXYLT1 H2AZ1 HFM1 HIP1R HSD11B1L ICA1 IGSF11 INTS1 IRF9 KANSL3 KCND3 KCNK4 KIF13A KIF13B KLHDC10 KMO KPNA6 KRT28 LAMB4 LAMP2 LDB3 LMBRD1 LMNTD1 LPIN2 LRRC9 LZTFL1 MAEA MAN1A1 MBNL2 MED22 MGAT5B MLLT10 MME MMUT MROH8 MRPS2 MRPS34 MT-CO1 MTFMT MTPAP MYH9 NCOA2 NFASC NIPA2 NPTXR NRBP1 NYAP1 OXNAD1 PALD1 PARP11 PDK3 PFDN5 PHACTR2 PIAS3 PICALM PIGF PIGT PITX2 PKNOX1 POGLUT2 PRDM13 PRKD3 PRPF38B PRRC2C PTPRH PXN RAI1 RALGAPA1 RAPH1 RBFOX3 RBM4B RCOR3 REPS2 REV3L RFC3 RHBDD3 RIC3 RNF112 RNF14 RNF216 RPN2 RPS24 SACK1H SCAF1 SCAI SEC16A SEC24A SEMA6C SEMA6D SFT2D1 SGCE SGSM1 SHC2 SHISA7 SKIC2 SLC12A4 SLC15A3 SLC25A29 SLC26A8 SLC35A4 SLC4A7 SLC6A4 SNAPC2 SORD SPACA1 SPATC1 SPEG STARD13 STX2 STXBP2 SYTL4 TAF12 TASOR2 TBC1D2 TBL2 TECR THAP4 THPO TJAP1 TMCC3 TMEM121 TMEM65 TNPO3 TOPORS TTC16 TXN2 TXNDC16 ULK3 UPF3B USP20 USP47 UXS1 VAMP4 VEZT VPS72 VRK3 WARS1 WDR12 WDR43 WT1 ZC3H11A ZFR ZFTRAF1 ZFYVE9 ZNF391 ZNF628 ZNF707 ZNF775 ZNF783 ZNF792

Column: PHY2-5-e13133-s008.xlsx-BPA_B_M_v_AIN_B_M-gene_symbol
Caption: Data S2: Differentially Expressed Genes Based on Treatment and Sex  Click here for additional data file
Genes (307): ACAP3 ACOT9 ADCY10 ADRA1A AFF3 AKT2 ANKEF1 ANKRD13A APBB1IP ARHGAP17 ARHGAP33 ARHGEF17 ARMC3 ARTN ASB8 ASPSCR1 ATP13A4 ATP6V1A ATRNL1 ATXN3 AUTS2 B4GALT1 B4GALT7 BAIAP3 BBS2 BCCIP C12orf75 CACNA1E CACNA2D1 CATSPERG CBX3 CCDC13 CCDC136 CCDC24 CCDC73 CCDC88B CCSER2 CD2AP CD70 CDHR1 CDK5R1 CELF6 CEPT1 CFAP299 CFAP57 CFAP70 CFAP97 CHCHD3 CHD8 CIAO2A CIDEA CISD1 CLCN7 CNIH4 CNKSR2 CNOT6 COL16A1 COL18A1 COL23A1 COL6A6 CPEB2 CPLANE2 CSPG4 CYB561D1 D2HGDH DDX11 DDX46 DENND4B DHDH DHX35 DIAPH2 DIXDC1 DLGAP1 DLGAP2 DMKN DNAH2 DNAH5 DNAJC16 DNASE1L1 DORIP1 DPT DRC1 DRC11 DYNC1H1 DYRK1B ECI2 EDC4 EFHC2 EIF3G EIF6 ELAVL4 ELMOD3 EML2 ENOX1 EPHA4 EPN3 ERGIC2 EXOSC1 EYA3 FAM156B FAM171A1 FAM234A FBH1 FBXL13 FBXL15 FBXO24 FHL2 FKBP15 FOXK1 FSCN2 FSD1 GABARAPL1 GALNT11 GALNT5 GCFC2 GCNA GLB1L GNPDA2 GSPT2 GTPBP6 GXYLT1 HACD2 HIP1R HIPK3 HMGXB3 HPS1 HSFX2 ICA1 IGSF9 ING1 INO80 INPP4A INPP5K INTS3 IQCB1 IRF3 ITPRIP JCHAIN KAT5 KBTBD7 KDM1B KDM2A KIAA2013 KLC2 KLF1 KMT2C KRABD2 KRTAP10-7 KRTAP16-1 LAMB4 LDAF1 LEO1 LIG1 LMBRD1 LMF2 LRP11 LRPAP1 LTBP2 LUC7L LYPD1 LYRM1 MAEA MAP2K5 MAP2K7 MAP6 MAPK14 MAPK15 MAPKBP1 MAST1 MAST3 MCPH1 MED15 MED22 MED23 MED25 MEIS1 METTL5 MFAP4 MIMS1 MLLT10 MLLT3 MOGS MTA3 MTMR11 MTMR6 MTSS1 MVB12A MYCBP NACAD NCOA5 NDOR1 NEFM NEXN NFIX NFKBIE NFRKB NIPA2 NIPSNAP2 NKAPD1 NOL9 NOTCH1 NPC2 OR1L8 OR5M1 OTUD7B PABPN1 PARK7 PBX2 PBX4 PCNX4 PCYOX1 PDAP1 PDGFD PDILT PDK3 PEX5L PHC3 PHTF1 PIAS3 PIGS PIGW PIK3C2B PITX2 PKN2 POLI PPFIA3 PPP2R2B PRDM10 PRKAG1 PRMT8 PRP4K PRR36 PRSS36 PTPN12 PTPN7 RAVER1 RNF212 RNGTT RPS6KA2 RTEL1 SEC16A SEMA3C SEMA4D SGCG SGSM3 SH3KBP1 SHTN1 SIRT2 SIVA1 SLC13A5 SLC25A20 SLC25A40 SLC26A8 SLC38A6 SLC39A4 SLC5A11 SLC6A13 SLC9A4 SNX1 SNX12 SPPL2B SRPK3 STARD13 STARD8 STK26 STK36 STXBP4 SULT4A1 SUN1 SUPT20H SYNE1 SYNPO TDRD7 TFIP11 TIE1 TJP2 TLE1 TMEM108 TMEM38A TNS1 TOPBP1 TPST1 TRIM59 TSC22D1 TSHR TSPAN17 TUT4 UNC119 UQCRC1 USP20 USP54 VASH2 VWCE WDR24 WDR62 WIPF2 WIPF3 WNK1 XPNPEP1 YY1 ZDHHC6 ZNF236 ZNF598 ZNF618 ZNF628 ZNF7 ZRANB2

Column: PHY2-5-e13133-s008.xlsx-BPA_B_M_v_BPA_B_F-gene_symbol
Caption: Data S2: Differentially Expressed Genes Based on Treatment and Sex  Click here for additional data file
Genes (228): ACTL6A ADAM23 AK9 AKIP1 ANAPC13 ANKRD34B ANKRD54 APBB1IP APOL6 APRT ARHGAP4 ASPHD2 ASPSCR1 ATP2B4 AURKB BAD BBS2 BCS1L BRSK2 C18orf54 C1QTNF2 C9orf50 CAPN9 CCDC136 CCNY CD2AP CD36 CDK10 CDV3 CELF4 CEP15 CFAP299 CHD8 CISD1 CISD2 CKAP4 CMAS CNKSR2 CNOT6 CPEB2 CSNK1G2 CYP20A1 DDHD1 DDX31 DDX3X DHX36 DLG5 DLGAP4 DMWD DRC1 DRC11 DTYMK DYNC1H1 EDC4 EEF1G EIF6 ELMO3 ELOVL6 EMC3 EML2 ENY2 EOGT EPHB6 EPRS1 FAAP20 FADS2 FAM156B FASTKD4 FBN3 FDFT1 FHIP1B FLT3LG FMN2 FOXP4 FREM1 GAB1 GABPA GCNA GGT1 GIMAP2 GKAP1 GPR139 GPR153 GRIA4 GSPT2 GTF2E2 HMGXB3 HMOX2 HOOK2 INPP4A IP6K2 IPO9 IRF3 KBTBD7 KCND3 KCNE1 KDM5C KDM5D KDM6A KIF21A KIF9 KLC2 KLHDC10 KLHL24 KLHL6 LAMTOR1 LDB3 LILRA6 LIMK1 LMF2 LPIN2 LRRC18 LRRC45 LRRC7 LUC7L2 LYRM1 MAPK14 MAST1 MAST3 MEIS1 MILR1 MLLT10 MOB2 MPHOSPH9 MTIF3 MTMR6 MTRES1 MYADM MYCBPAP MYH9 NEU3 NFASC NOL9 NSRP1 NUDT3 OTUD7B P2RY2 PAN3 PAOX PDE1A PDGFD PHF12 PICALM PIEZO2 PITX2 PKNOX1 PLBD2 PLSCR4 PML POLI POLR1G PPP2R2B PPP4R1 PRDM10 PRKD3 PRP4K PRPF38B PRRC2C PTPN4 PXDN R3HDM1 RAP1GAP RAPH1 RBM33 RCOR3 RECQL4 REPS2 RPN2 RYR2 SDK1 SEMA4D SERPINI1 SHISA7 SHTN1 SLC12A4 SLC16A6 SLC35A4 SLC6A8 SLC75A1 SLC9A4 SMARCA1 SNAPC2 SPEG SRSF11 SS18 SSC4D STARD9 STXBP2 STXBP4 STXBP6 SUN1 SUV39H2 TAF1C TASOR2 TBCD TBKBP1 TCTN1 THPO TIA1 TMEM175 TMEM65 TMEM68 TNPO3 TNS1 TOPORS TOR1B TRNT1 TTC28 UBE2E3 UBE3B USP20 USP3 UTY VASH2 VRK3 WDR43 WNK1 ZBTB48 ZC3H11A ZCWPW1 ZNF236 ZNF454 ZNF578 ZNF644 ZNF687 ZNF7 ZNF700 ZNF792

Column: PHY2-5-e13133-s008.xlsx-EE_B_F_v_AIN_B_F-gene_symbol
Caption: Data S2: Differentially Expressed Genes Based on Treatment and Sex  Click here for additional data file
Genes (196): A2ML1 AASS ACAD9 ACD ACLY AGGF1 AKAP17A AKTIP AMDHD2 ANKIB1 ANKRD17 ANO10 ARHGEF2 ARNT2 ART3 ARX ASAH1 ATXN3 AVPI1 BAP1 BIVM BPTF C1orf159 C2CD4D C9orf50 CAMSAP2 CASKIN1 CCDC73 CCT8 CELF2 CEPT1 CFAP74 CLCN7 CLN6 CLPB CNTNAP3B COMTD1 CSTF2 CSTF3 CUX2 DET1 DHX9 DNAH5 DUSP26 ECE2 EIF4A1 EIF4G3 EIF6 ELMOD2 EPRS1 ERCC3 ERCC4 ERMP1 FAIM2 FAM161B FAM169A FAM222A FANK1 FBLIM1 FBXW12 FCHSD2 FHAD1 FMNL2 GIMAP2 GLCE GLT8D1 GNAZ GSG1 GTF2E2 GXYLT1 HARS2 HMGB3 ICA1 IFT74 INTS1 KCND3 KCNU1 KIF13A KLF1 KRT28 KTI12 LAMB4 LARGE1 LDB1 LIMK1 LMNTD1 LRRC18 LRRC45 LRRC9 MARF1 MBNL2 MEFV MEIG1 MFGE8 MGAT5B MME MPND MTFMT MTPAP MUC6 MYRF NAA40 NBEAL1 NDST3 NDUFS8 NEK7 NEMP2 NFASC NLK NPC1L1 NRDE2 NSMAF OCLN OGG1 OR4D1 OVOL3 OXNAD1 OXSM P2RY2 PARP11 PCGF5 PDILT PDLIM5 PFKFB2 PGAP6 PGD PHACTR2 PICALM PIGT PITX2 PLEKHA1 PLPP4 PNPLA5 POGLUT2 PRC1 PSMG3 PTPRH R3HDM2 RANBP17 RANGAP1 RAP1GAP REV3L RIMS1 RNF14 RPN2 RRP8 SANBR SATB2 SCAMP4 SCYL1 SEC24A SH3TC2 SHC2 SIPA1L3 SLC26A5 SLC35A4 SLC35E3 SMIM29 SNAPC2 SNX16 SOX5 SPATA21 SPATC1 SPICE1 SPRY1 STRBP SUN1 SVBP TAF1A TARDBP TBC1D15 TBC1D17 TBL2 TECPR2 TMCC3 TMEM198 TMEM202 TMEM38A TOPORS TRIM13 TRMT6 TUBB UBL4A USP20 WDR43 WDR83 WSCD2 ZBTB35 ZFTRAF1 ZFYVE1 ZNF250 ZNF391 ZNF438 ZNF48 ZNF618 ZNF697

Column: PHY2-5-e13133-s008.xlsx-EE_B_F_v_BPA_B_F-gene_symbol
Caption: Data S2: Differentially Expressed Genes Based on Treatment and Sex  Click here for additional data file
Genes (251): ABHD15 ACAP3 ACBD3 ACTL6A ACTL6B ADAMTS16 ADORA2A ADRA1A AFDN AKAP17A ALAS1 ALG1 AMPD3 ANKIB1 AP3B1 APOL6 ARF1 ARHGEF2 ARID1B ARMC3 ASF1A BCS1L BID BOP1 BPTF BRPF1 C17orf78 C18orf63 C1orf159 C2CD4D C2orf78 C9orf50 CCAR1 CCDC73 CD34 CD36 CDKL3 CEP85 CEPT1 CFL2 CHD1L CHDH CKAP5 CLEC16A CNOT6 CNTNAP2 COL4A1 CORO7-PAM16 CREB1 CUTC CXXC5 DDR1 DDX31 DHX36 DIP2C DNAH5 DNAJC16 DOCK10 DUSP26 EDC4 EFCAB5 EIF4A1 ELOVL7 EMC3 EML2 EOGT EPHB6 EPRS1 ERVFRD-1 EXT2 FAIM2 FAM156B FAM169A FASN FBXO6 FBXW12 FHIP1B FLT3LG FN3K FNTB FYB2 GGT1 GNB2 GOLGA1 GON4L GPRASP2 GRK4 GRK6 HARS2 HECTD3 HFM1 HIP1R HMGB3 HYOU1 ICA1 ID4 IFT74 IL17RC IMMT INKA1 ITPRIP JOSD2 KASH5 KCNC4 KDM6B KPNA2 KPNA6 LAMP2 LDB3 LFNG LIMK1 LMBR1L LMBRD1 LPCAT2 LRRC7 LYRM2 LZTFL1 MAN1A1 MAPK14 MATCAP1 MDH1B MED28 MLLT10 MMUT MRPL39 MT-CO1 MYRF NAA40 NAF1 NCOA1 NDST3 NEMP2 NIBAN3 NIT1 NLK NRBP1 NSMAF NSRP1 OR4D1 OXSM P2RY2 PADI2 PAN3 PDCD2L PDK3 PFN4 PGAP6 PGD PKD1 PKIB PLBD2 PON3 PPFIA2 PPP2R2B PPP2R3B PPP4R1 PRDM16 PRKD3 PSMG3 PTPN4 R3HDM2 RANGAP1 RAP1GAP RAPGEF2 RAPH1 RASGEF1B RASIP1 REPS2 RFC3 RHBDD3 RIMS1 RMP64 RPGR RPRD2 RTKN2 SANBR SCAMP4 SCRIB SDAD1 SDK1 SFT2D1 SGCE SH3D19 SH3GL1 SH3PXD2A SHISA6 SIGIRR SLC38A9 SLC4A7 SLC75A1 SNN SNRNP35 SORD SPACA1 SPATA21 SPEG SPSB2 SPSB3 SSC4D ST3GAL4 STXBP1 STXBP2 STXBP4 STXBP5 SULT2B1 SUSD4 SYCE2 SYTL4 TAF1A TARDBP TASOR2 TBC1D15 TBC1D2 TBCD TECR TFIP11 THPO TLE1 TM9SF4 TMC7 TMEM108 TMEM65 TNPO2 TNPO3 TP53 TP53I13 TRNT1 TTC28 TXN2 TXNDC16 UBE2B UBL4A UBOX5 UCHL1 UROD USHBP1 USP16 VAMP4 WARS1 WDR12 WSCD2 ZBTB35 ZBTB42 ZBTB43 ZBTB48 ZC3H11A ZFYVE9 ZIM3 ZNF236 ZNF598 ZNF660

Column: PHY2-5-e13133-s008.xlsx-EE_B_M_v_AIN_B_M-gene_symbol
Caption: Data S2: Differentially Expressed Genes Based on Treatment and Sex  Click here for additional data file
Genes (321): ACOX3 ADGRL2 ADIPOR1 ADRA1A AFF3 AKR1A1 ALKBH7 AMD1 ANK2 ANKRD24 ANKRD54 ANO10 APBB1 APPBP2 ARF1 ARHGAP29 ARHGAP32 ARHGAP33 ARHGAP4 ARHGDIA ARL2BP ARMC9 ARMH1 ARRDC2 ATP6V1A ATP6V1D ATP8B3 ATXN2L B4GALT1 BACC1 BAZ2B BCAP31 BDNF BRPF3 C16orf96 C1orf174 C20orf96 C6orf136 CACNB1 CAPN10 CAPN15 CAPN7 CBX5 CBX7 CCDC183 CCDC24 CCDC57 CD70 CDCA5 CDK16 CELF4 CENPT CEP68 CHCHD3 CHID1 CIAO2A CLASP1 CLCN7 CNIH4 CNKSR2 CNOT2 CNOT6 COG5 COL16A1 COPRS CSPG4 CTNNAL1 CUTC CXXC5 CYB561D1 CYBC1 D2HGDH DAP3 DCTN3 DDA1 DDX11 DDX5 DENND5A DENR DHX57 DHX58 DHX9 DLAT DNAH1 DNAH5 DNAJB12 DNAJC8 DOLPP1 DPCD DRC1 DSC2 EBPL EFCAB3 EFHC2 EMC1 EMID1 EOGT EPB41L1 EPB41L3 EPHA7 EPN3 EPS15L1 ERCC3 ERGIC2 EYA3 FADS1 FAIM2 FBH1 FBN3 FBXO24 FBXO6 FGGY FHIP1B FLOT1 FMNL3 FNDC10 FOXK1 GATD1 GCFC2 GLB1L GOT1 GPR108 GRB10 GRPEL1 GSC2 GTF2I GTPBP6 GXYLT1 HAUS8 HERC3 HIP1R HIPK3 HNRNPH1 HSD11B1L HSFX2 ICA1 IFNAR2 IFT38 IL4R ING5 INO80 INPP5K IRAK1 ITGB3BP JOSD2 KAT5 KDM1A KIF13A KIF13B KIF21A KLHDC2 KRTAP10-7 KRTAP3-2 LAMA2 LEO1 LIMK1 LRP11 LRPAP1 LRRC9 LTBP2 LUC7L LUC7L3 MAP2 MAPK8IP1 MCTP1 MED25 MEIS1 METTL22 MFAP2 MFAP3L MFAP4 MFF MGST3 MLLT10 MT-ND4 MTA1 MTFR1L MTSS1 MUC3A NACAD NACC1 NAF1 NCKAP5 NEURL4 NFIX NME5 NOL4 NR5A1 NRXN2 NSUN4 NUP98 OPN1SW OTUD7B OXLD1 PAN3 PATJ PBX4 PCGF3 PCNX4 PDAP1 PDILT PDK3 PEX5L PHC1 PHC3 PICALM PIGW PIK3R5 PLA2G4B PLCD4 PLPP4 PPFIA3 PPM1K PPP3CB PPP4R1 PRPF18 PRPSAP2 PRR13 PTBP2 PTPN12 QRICH1 RABGAP1L RABGGTA RANBP2 RANBP3 RBBP6 RELCH REV1 RMDN3 RNASEH1 RNF103 RNF121 RNF216 RNF24 RNGTT RPL10A RPS6KA2 RPS6KA3 RRAS2 RRP8 RSPH10B2 RTEL1 SACS SCAMP4 SDSL SEMA3C SEMA4D SETD6 SH3BP5L SIK2 SLC12A4 SLC15A3 SLC25A20 SLC25A40 SLC26A6 SLC39A4 SLC5A11 SLIT1 SMC6 SNRNP35 SNX1 SNX12 SOCS6 SOHLH2 SPATA21 SPEF2 SPINK8 SRP68 SRP72 SRPK3 STAT5B STIP1 STK36 STRN4 STXBP2 SUCLG2 SUCO SYNGAP1 SYNPO TARDBP TCF12 TCIRG1 TCP11 TESK2 THAP4 THOC6 TJP2 TLE1 TLK2 TMEM175 TMTC3 TNC TNFRSF18 TNK2 TNPO2 TOPBP1 TOR1AIP2 TP53 TRANK1 TRMT1 TSC22D1 TSHR TSLIG1 TSNAXIP1 TSTD2 TTC39C TUBGCP2 UBE2B UBE3B UCKL1 UNC119 UQCRC1 USF1 USP54 VPS41 ZBTB48 ZDHHC3 ZGLP1 ZNF33B ZNF423 ZNF618

Column: PHY2-5-e13133-s008.xlsx-EE_B_M_v_BPA_B_M-gene_symbol
Caption: Data S2: Differentially Expressed Genes Based on Treatment and Sex  Click here for additional data file
Genes (398): ACAP1 ACAP3 ACOX1 ACOX3 ADAM22 ADAMTS13 ADCY6 ADGRL2 AHCYL1 AK9 AKR1A1 AKT1 ALDH6A1 ALG1 AMD1 ANAPC13 ANK2 ANKRD13A ANKRD54 APBB2 APRT ARHGAP12 ARHGAP4 ARHGDIA ARID3B ARIH2 ARL2BP ARMC9 ASAH1 ASPSCR1 ASTN2 ATG16L1 ATRAID ATRNL1 ATXN2L AURKB BACC1 BBS2 BDNF BLTP1 BPTF BRPF3 C12orf75 C1orf174 CACNA1E CACNA2D1 CAPN10 CATSPERD CATSPERG CBX5 CBX7 CCDC13 CCDC24 CCDC57 CCDC62 CCM2 CCZ1 CD37 CD70 CDC14B CDHR1 CDK16 CDK5R1 CELF4 CELF6 CEP57L1 CEP68 CEPT1 CFAP299 CFAP43 CFAP54 CFAP57 CFAP74 CFP CGN CHD8 CHEK1 CHLSN CIMAP3 CLDND1 CLEC16A CNIH4 CNKSR2 CNTN2 COG5 COL18A1 COL23A1 COL25A1 COX11 CPEB2 CPLANE1 CPLANE2 CTNNBL1 CWC22 CXXC5 DAZAP1 DCUN1D1 DDR1 DDX11 DENND5A DHX36 DHX9 DLAT DLGAP4 DLL1 DMKN DNAJC16 DNASE1L1 DPP3 DPP6 DRC11 DRC3 DYNC1LI1 EIF2A EIF4A1 EIF4G3 ELAVL2 ELMO3 EMC1 EML2 EML3 EPB41L1 EPHA4 EPHA7 ERBIN EVI2A EXT2 FAM171A1 FAM229B FBXO34 FBXO42 FBXO47 FHIP1B FMNL3 FNDC10 FOXB2 FXR2 GABARAPL1 GATAD1 GET4 GPATCH1 GPR153 GPRASP2 GRPEL1 GSC2 GSPT2 GSTA1 GTF2E2 HAUS8 HECTD3 HMGXB3 HOOK2 IFNAR2 IFT122 IFT54 IL4R IPO9 JAG2 JOSD2 KBTBD7 KIAA2013 KIF19 KIF21A KIF27 KIFC2 KLHL13 KLHL36 KMT2C KNL1 KRABD2 KRTAP2-4 LAMA2 LIMK1 LMBRD1 LMF2 LPIN1 LRRC3 LUC7L2 LUC7L3 LYRM1 MAN1A1 MAP2K7 MAPK15 MAPK8IP1 MAPKAPK2 MAPKBP1 MBD3 MCUB ME3 MECR MED23 METTL22 MFF MGST3 MIMS1 MIX23 MKNK1 MMS19 MMUT MOGS MTDH MTFR1L MTIF3 MTMR6 MUC3A MVB12A MYCBPAP NAB2 NADK NCKAP5L NCOA5 NEURL4 NFKBIE NFRKB NME7 NOC2L NPC2 NSUN4 NT5C2 NUP98 OBSCN OPA1 OSCP1 PABPN1 PAN3 PAOX PARK7 PATJ PCGF3 PDE1A PDE3B PDGFD PER3 PEX5L PFN4 PHTF1 PIAS3 PICALM PITX2 PKD1 PKIG PKN2 PLBD2 PLEKHA4 PLEKHA7 PLEKHG4B PLEKHH2 PML POGZ PORCN PPDPF PPFIA3 PPIG PPM1K PPP1R7 PPP2R1B PPP3CB PPP4R1 PPP6R3 PRDM10 PRDX6 PREP PRICKLE2 PRIMPOL PRKD3 PRMT8 PRPF18 PRPSAP2 PRSS36 PSMC2 PXDN PYGB QRICH1 R3HDM1 RAB3GAP1 RAD52 RAD9B RAI1 RANBP2 RANBP3 RBM7 REV1 REV3L RFX2 RIN3 RNF103 RNF121 RNF187 RNF24 RNMT RPS6KA3 RRAS2 RSPH10B2 RYR2 SAMD10 SANBR SCAF11 SEC16A SEC24A SEC24B SEC24C SELENOS SEMA4D SERPINI1 SETD6 SGSM3 SH3BP5L SH3KBP1 SH3TC2 SHISA7 SIN3B SIPA1L1 SLC12A4 SLC16A6 SLC1A3 SLC25A12 SLC25A39 SLC25A45 SLC25A48 SLC6A6 SLC7A10 SLC9A4 SMC6 SMG7 SMIM15 SNN SNRNP70 SON SP7 SPAG11B SRP72 SRRT SRSF11 SS18 ST6GAL1 STARD13 STRN3 STRN4 STX17 STX2 STXBP5 SUCLG2 SUN1 SUV39H2 SYNE1 SYNGAP1 TAF1C TCF12 TCP11 TFIP11 TFRC TIAL1 TMEM108 TMEM129 TMEM14B TMEM175 TMEM198 TMEM63C TMEM65 TMEM68 TNC TNKS TNPO2 TNPO3 TNR TNRC18 TOMM34 TOP1MT TP53 TPST1 TRANK1 TRIM59 TSPAN31 TTC17 TTC6 TTN TUBD1 TUBGCP2 UBE3B UPF3B URGCP USP1 VASH2 VASN VPS54 VRK3 WDR43 WDR6 WIPF2 ZBTB48 ZFAND1 ZFTRAF1 ZNF106 ZNF236 ZNF33B ZNF358 ZNF628 ZNF7

Column: PHY2-5-e13133-s008.xlsx-EE_B_M_v_EE_B_F-gene_symbol
Caption: Data S2: Differentially Expressed Genes Based on Treatment and Sex  Click here for additional data file
Genes (253): AARS1 AASS ABAT ACTL6B ADAMTS16 ADAMTS20 ADORA2A AHSP AK1 AMPD3 ANKRD24 ANKRD34B ANKS6 APBB1IP ARHGAP33 ARHGEF2 ARID3B ARMC9 ARMH3 ARNT2 ART3 ARX ATRAID BDNF BID BRSK2 C17orf78 C9orf43 CACYBP CALCOCO1 CARNMT1 CCAR1 CCDC24 CDK5R1 CDS1 CDV3 CEP41 CEPT1 CFAP251 CFAP70 CHDH CNIH4 CNKSR2 CNTNAP3B COBLL1 COL23A1 COMTD1 CP CSDC2 CSNK1G2 CYB561D1 D2HGDH DDHD1 DDR1 DDX3X DENND5A DIP2C DMPK DNAH5 DRC1 DTX3 DYNC1LI1 ECE2 EEA1 EEF1G EIF4A1 EIF4G3 EMC1 EML2 EOGT EPB41L1 ERAL1 ERCC3 ERGIC2 EYA3 FAM169A FAM185A FAM222A FANK1 FASTK FBXW12 FDFT1 FHIP1B FNDC10 FREM1 GATD1 GLT8D1 GNB2 GPR139 GRIA4 GRK4 HARS2 HCRTR2 HIP1R HMGB3 HOOK2 HYOU1 ICOSLG IFT38 IL20RA IRAG1 IRF3 JMJD1C JOSD2 KCNC4 KCND3 KCNE1 KCNH2 KCNIP4 KDM5C KDM5D KDM6A KIF19 KIFC2 LAMA2 LCA5L LIMK1 LRP11 LRRC71 LUC7L2 LUC7L3 MAP2K3 MAP3K13 MAP4 MAPKAPK2 MBD3 MDH1B MED28 MEFV MEST MIA2 MILR1 MIX23 MKNK1 MMS19 MORC4 MPHOSPH9 MTA3 MUC3A MYCBPAP MYRF NAA40 NACC1 NADSYN1 NAGPA NCKAP5L NEU3 NIT1 NME5 NNAT NPC1L1 NRDE2 OGG1 OPN1SW OPRL1 OSBP OXR1 PARK7 PCGF3 PCNX4 PDCD2L PDE4DIP PGD PIANP PLCD4 PLEKHA1 PLEKHH2 PMS2 POGLUT2 POLG PPM1K PRICKLE2 PRRC2C PRSS36 PRSS38 PSMD7 RAD52 RAI1 RANBP17 RANGAP1 RAP1GAP RAPGEF2 RECQL4 REV3L RIMS1 RNASEH1 RNF24 RNGTT RPH3AL RPS19 SCRIB SEC24A SEMA6C SETD1A SFT2D1 SH3D19 SIGIRR SIN3B SLC12A4 SLC1A3 SLC25A25 SLC25A39 SLC30A5 SLC35A4 SLC35D2 SLC35E3 SLC39A9 SLC66A1 SLC9A5 SOS1 SPATA31G1 SPICE1 SPSB1 SPSB2 ST18 STXBP2 SUGP2 SYNGAP1 SYNPR TAF1D TANC2 TBC1D26 TBL3 TCF12 TCF7L2 TCP11 TECPR2 TECR TET3 TIA1 TMC7 TMEM65 TMEM94 TOMM40 TOPBP1 TSHR TTC28 UBE2F UBL4A UBOX5 UTY WARS1 WIPI1 WSCD2 XRRA1 ZBTB35 ZBTB43 ZFYVE1 ZFYVE9 ZNF124 ZNF256 ZNF578 ZNF700
